Paper: PMC10557293
Gene lists read by software from the paper's tables and supplementary files (Rummagene). Names were converted to human gene symbols, whatever the organism studied; row order is not kept.

Column: 12864_2023_9401_MOESM4_ESM.xlsx-miRNA-mRNA-Unnamed_4
Caption: genes mainly enriched in the processes of cell projection organization and protein binding (Fig. **4**)  Additional file 4: Supplementary Table 4. The targeting relationship between mRNA and miRNA
Genes (365): SLC25A1 CENPE LRRC14 FOSL1 BAG6 GET4 PLEC FRMPD1 CLIP1 ALPK3 CELF2 RHBDF2 ADGRA2 CDK18 BEND6 OTOGL WDFY4 POLR1G HDGFL2 ASAP2 RCAN1 WSCD2 OLFM1 ADRB3 MAP4K2 MMP16 FNDC4 LGALS12 APAF1 SCT RPL22L1 GBP6 LIPG B3GALNT1 WDR6 SLC41A2 CLOCK LIMCH1 RHOT2 TIAM2 RALB FANCA NR4A2 PLEKHO1 CDK5RAP2 EGFL7 KIF26B UPK1B SLC3A2 DCUN1D3 GPLD1 NAV3 MOCS1 CPSF7 REEP2 FGFR1 CDHR1 SPATS2L SPTBN1 MYO18A CKMT2 NTNG1 PRKAA2 ARHGEF37 PFKFB3 TGFB1 MIDEAS COL3A1 STOX2 RCC2 CPAMD8 CENATAC FMN1 RFLNB ASXL1 MVD SH3GLB1 PLEKHA7 SERPINE2 SEPTIN9 NCOA2 FGFRL1 TMEM151B BIVM PTPRS LOXL4 ULK2 SEMA7A MBNL1 SIX4 NOD2 HIPK3 KLHL10 KDM6B NKAIN1 CEP70 PPM1L CDHR5 RASL12 EMSY RTP4 PRKAR1B CSNK1A1 SLC35E4 OPRL1 TSC1 NEXN SYNGR1 LTBP4 PDZD2 CABYR KCNK17 EIF2AK1 RRAGD LRRC15 TEK ADGRF3 MMP17 CDC42SE1 YAP1 SIK1 QSOX1 CACNA1H HEATR5A GABBR2 CNTNAP1 GPR37 PDPN THEM5 TFDP2 DKK3 CYB561 EDEM3 ITGA7 ALKBH1 MIA2 DUSP2 FMOD UNC5D PIGBOS1 ODF2 LDHA ARID4A ANK2 KCNB2 MTR INPP4A F2R NCS1 DEPDC5 SLC9A3 PWWP3A CCNJ NUMBL CXCL14 TUT4 PCP4L1 MICAL2 CDC42SE2 SMOC1 PCGF3 NRXN1 PFKFB2 NAA16 SLC29A1 PAPSS2 ITSN2 SYNJ1 SLC52A2 SUSD4 SEC31A SLC39A13 CEP350 ANOS1 ANKRD28 IL17RC DENND3 PLXNC1 PREX1 NWD2 PRG4 ADAMTS4 POMK PHKA1 NEDD4 PSD3 KDM6A CYP2A6 ESAM TRIM63 SIGLEC1 USP5 TWIST1 ENTPD2 DHX34 FHL1 XYLT1 NXPH4 KLHL6 HYAL2 MYADM OSBPL6 HCAR2 KIF23 UBAP2L GPX3 ABLIM2 DUSP5 SMC5 GAS7 HSPA5 ZC2HC1C LRP3 ZMYM6 HECTD1 PTPRF MMP15 SMIM20 HACD2 GPNMB IRF2 RGS4 PPP2R5A SLC4A8 NMB ADAMTS15 SHISA2 NXPE4 PCBP2 PKIG AKT2 FCGBP GIT2 GGT5 TMC6 LRCH4 SHISA6 NFE2L1 PLAGL1 SLC22A3 EMP1 DPF3 TAF2 METTL14 SREBF1 BCORL1 MPHOSPH9 NDST2 ZNF652 ENPP5 GJB3 PTP4A3 MAP4K5 ARID5B MACROD2 SLA DHRSX SMIM3 CHDH NLGN3 ENPP1 MED9 SNX13 CACNA1C VAV2 PDE10A MCM8 APP NPHS2 TMEM258 LRRC8B SPTBN5 BTC HECW1 LUC7L ETS2 CEP120 WNT2 AGAP2 DLEC1 SNX7 ATP10A FAM107B APLP2 FIGNL2 CBX1 RNF213 RAB3C IGF1 CREG2 PHF20L1 ATPAF1 GSTA1 ANKRD42 MTUS1 DHCR7 CHORDC1 MPHOSPH8 NREP TEAD1 MACF1 TRPV4 ARSJ UGDH NAV2 DHCR24 AP2B1 WDR19 SLC16A1 SYNE1 ETNPPL FLYWCH2 SRD5A3 PUM1 CMKLR1 TEAD4 CCL1 KIF14 KLHL38 ENTREP3 MDM2 MEF2C DUOX1 ATXN1L SBF2 OSMR PIK3R5 ADGRF5 NCOR1 BICD1 PTX3 NDOR1 USP25 ACSL4 XPNPEP2 LANCL3 TLCD3B ACSM5 FHOD1 CSRNP1 PTCH2 RARG EVI5 CRACD TRIM2 CCBE1 CEMIP TMEM164 LOXL3 ADAMTS5 BMP5 ZNF704 HR CLSTN3 PACSIN2 AK3 ARHGAP23 SPECC1 GYG2 SLC27A3 TLE4 MME HERPUD2 PAFAH2 COL6A3
